Paper: PMC10721601
Gene lists read by software from the paper's tables and supplementary files (Rummagene). Names were converted to human gene symbols, whatever the organism studied; row order is not kept.

Column: 41598_2023_Article_49075.nxml--Symbols_of_gene
Caption: model to obtain the dataset of normal genes sequences are taken from the asia.ensembl.org website**2**  Symbol of genes, number of mutations and number of samplesKRASNONORETAPCTCIRG1GNAQEPHA3ERCC3ATRHRASKMT2CQKIMLLT3PDCD1LG2CUX1HLA-ACDK12ELLPOT1SLC45A3HSP90AB1PTPRDFAT4AFF1PTPN6
Genes (25): NF1, SRGAP3, PTPRB, LRP1B, TRRAP, ARID2, RAC1, TP53, POLQ, SF3B1, NBEA, MAP2K1, RGPD3, DDX3X, PPP6C, IDH1, FAT3, MECOM, BRAF, PRKCB, SETD2, PBRM1, NRAS, PTEN, CDKN2A

Column: 41598_2023_Article_49075.nxml--Symbols_of_gene_1
Genes (25): PREX2, BCL2L12, ZFX, BAP1, PTPRC, IKZF1, CDK4, CDH11, KMT2A, KIT, CYP2C8, KDM5A, BRD7, UBR5, CNOT9, RAF1, GNA11, BCLAF1, CRNKL1, BRCA2, FANCD2, NFKBIE, PIK3CA, COL1A1, RB1

Column: 41598_2023_Article_49075.nxml--Symbols_of_gene_2
Genes (25): ELL, PTPRD, HSP90AB1, ERCC3, CUX1, NONO, RET, KMT2C, FAT4, GNAQ, TCIRG1, APC, MLLT3, ATR, KRAS, PTPN6, QKI, HLA-A, POT1, AFF1, SLC45A3, PDCD1LG2, CDK12, HRAS, EPHA3
